Paper: PMC11233389 (part 8 of 9)
Gene lists read by software from the paper's tables and supplementary files (Rummagene). Names were converted to human gene symbols, whatever the organism studied; row order is not kept.

Column: 12031_2024_2236_MOESM10_ESM.xlsx-common_ave_control5-geneName
Genes (2046): ZNF880, FCHO1, PARG, STARD3NL, DOCK10, BBX, TSPAN15, TTF1, SYN3, ARB2A, UQCC1, NDUFS4, CPLANE1, RGS7, ITSN2, MCF2L2, MAN1A2, ZNF609, PAPSS1, ZNF292, XKR9, NELL2, KAT2B, YEATS2, HIPK2, SMYD3, PCSK6, RALBP1, MEGF10, FTO, TAOK1, SBF2, ZNF426, EDIL3, TOM1L1, AGK, USP48, SLC20A2, FOLH1, ZNF652, AACS, MAGI1, ZDHHC20, INTU, COA1, DOCK9, EEA1, ABCC1, CRYL1, GLE1, KHDRBS1, RAB23, SOX6, CDKAL1, ESYT2, NIPBL, ACSL3, BPTF, CBFA2T2, UGT8, IFTAP, KIAA1549L, PSEN1, CBX7, KHDRBS2, VPS53, TSEN2, PAFAH1B2, RYR2, XRN1, VAPB, SOX5, IQCK, GINM1, PDE1C, AHI1, MAST1, CHSY1, HSDL2, PRTFDC1, SORT1, FAT1, RYR3, NUP160, PTN, CORO1C, GNAI1, RNF38, POLK, CHST15, POLD3, GMPS, MAPT, NCOA1, CCDC88A, PDE4D, ERBB4, HDAC5, MTREX, FBXL5, USP30, PSMC2, SBDS, P4HA1, LMBR1, FKBP5, GNAO1, GOLGA3, PLPP4, CNKSR2, SANBR, TFAP4, ADAMTS18, PIAS2, MLIP, PHACTR3, SMARCC1, TFRC, FAM185A, CAP2, RPS6KA5, PPFIA1, LARP4, MTHFD2L, CDK19, CPLX2, PCSK5, AP3B2, PPP2R5C, ANKHD1, PLEKHA1, SEC63, COBL, LRP1B, MBD5, SNX11, PPP6R1, NMRAL1, SPAG9, DRC8, RCAN3, MGA, RBM26, SRSF4, AP5M1, ZZZ3, FBXW4, FMNL2, MARCHF7, ZBTB44, RLF, ZFX, MERTK, USP54, GCFC2, MYO9B, PIAS1, POLI, ANKRD28, SLC30A6, KPNA5, KIF5B, WDR7, ARID2, CAPRIN1, CARF, ZNF800, FBXL13, AFF4, SAFB, TIPIN, TBPL1, LARS2, BTAF1, REPS1, CACNB4, ABHD2, MAPK9, PATL1, XPO5, RASGRF2, PDS5B, BARD1, HDAC9, DGKE, ZC3HC1, KLHDC10, DPP10, BRAF, BTBD7, VPS35, EZH1, LATS1, TTLL11, ZC3H7B, UXS1, CSMD1, MED13L, FNTA, PCCA, INTS2, ELK4, GPR137B, DENND1A, LPGAT1, ARHGAP12, ERC2, KDM1A, NDRG3, ATP8B1, CSE1L, MSRA, PTPRM, GTF2H1, ZNF430, AFF2, DDX17, DPYD, INTS8, CDK7, SORCS1, UBR3, MEMO1, PPFIBP1, TMEM132D, BIVM-ERCC5, TOX, CABLES1, BIRC2, KCND3, TMEM135, IFT74, ZNF644, GABPB1, HFM1, CANX, CDK14, SOCS7, ZDHHC17, EXOC6, PSMD14, ARHGEF28, EIF3H, RNF24, PNPT1, ADGRE2, UTRN, ST8SIA6, SLC16A10, NEMF, ALCAM, MFSD11, ANKH, MVP, ADGRL3, ABCA5, ADCY2, AQR, ATP8A1, SLCO1A2, NFKB1, PLPBP, ANAPC2, ZNF462, YTHDF3, ARID1B, DENND4C, TADA2A, NBAS, FKBP8, PARN, PPP3CB, PCYOX1, VAPA, PHACTR4, TMEM131, DYNC1I1, GLIS1, PTPRZ1, AKAP10, TRPM7, RHBDD1, AFDN, PAN3, SLC39A10, TEX26, PI4KB, MTCL1, PAK1IP1, DGKB, CCDC148, ADGRV1, EPM2A, PCMT1, KIAA0319, GALK2, HECW2, RANBP9, TAB2, FNDC3A, WDR17, PLXDC2, CSTF3, NSD1, GOLM2, ZBTB11, FNBP1, HEATR5A, ATAD2B, SQLE, PROX1, R3HDM1, TMED2, TNKS2, CNTN1, OMA1, JPH1, STT3B, FAM13B, STAM2, RNGTT, RPAP2, TRUB1, PTPRR, ZNF638, ABCC5, ATP5F1C, KLHL2, ZNF91, DRC1, MMD, PMS2, TMTC2, RNF115, PPHLN1, UBAC2, CEP162, SEC62, DAP3, PSMB5, PIK3R3, POC1B, ANKRD36C, ATP8A2, PREX1, PPP1R21, HERC4, AATF, USP31, HIF1A, MRS2, MORC3, TXNDC16, MYO9A, TBC1D14, WDR37, ATXN7, BCAS3, CGNL1, CASP8AP2, TXLNG, VMP1, MAP2K4, FGF14, CEP83, SIAE, ZNF208, NIN, SKIL, ARHGEF7, RAB3IP, TOGARAM1, MAP3K1, FAT3, TCF20, PTK2, CD99L2, NCOR2, SLC4A4, ETV5, EXTL3, HECTD4, CHPT1, PAFAH2, ATE1, CHD6, PALS1, TMTC1, TIMM23, MRPL47, SPATA6L, ATM, GPBP1, TBC1D31, NFATC3, VEZT, NKIRAS1, CSGALNACT2, SGIP1, PTP4A2, RNF13, RABGAP1, LRCH3, SYT16, CLOCK, NCOA3, EP300, ARL8B, SGCD, USP25, SLC15A4, SNW1, CNOT6L, DYRK1A, DCTN6, OGG1, ZNRF2, NOPCHAP1, MPZL1, RO60, MTA3, DYNC1LI2, PEX3, ZNF483, LUC7L3, SLC35D2, ST7L, ABCD3, PKNOX1, RBM5, WDR26, FBXL3, STK3, B4GALT5, YAF2, AGPAT4, PDZD2, ACACB, WAC, ACVR2A, ANK3, UNC13B, NPLOC4, ZNF362, PDE8A, LRRC40, FANCL, RMDN1, CSPP1, PPEF1, CACNA1C, SHTN1, CHMP5, MANBA, USP45, CSMD3, LCA5, TYRO3, RPS6KA6, DHX29, BTBD10, ZCCHC17, GUCY1A2, CTCF, PIK3C2A, ITIH5, TMEM59, ANKRD26, WDFY3, THOC2, PPP6R3, CACNA1B, CCDC146, ATXN1, CDC16, LRPPRC, PLCB4, AKT3, PRPSAP2, ZC3H7A, PHACTR1, HADHB, MAN2A1, KITLG, RIC8B, LZIC, MED23, TBCK, METTL6, SPIDR, METAP1, SCMH1, DNAAF11, ABHD17B, API5, DHX36, LOC127814297, GDAP1, USP7, REV3L, FAM171B, CARNMT1, SNX27, ASB3, PUS7L, ORC4, GPSM2, SPATA6, SCAI, SERGEF, WDR41, CTC1, TTC13, CTNND2, AIMP2, MMP16, FEZ2, SENP6, EVI5, STPG2, SON, GXYLT1, TRAPPC12, UTP4, ANO10, SPATS2L, AHSA1, SH3GLB1, EHBP1, VPS54, UBE2D2, IGF2R, PHF20, TET1, CPD, MIPOL1, USP14, WDPCP, SOBP, TRIP12, CEP70, UHRF2, TRPC1, AMOT, GLDN, TRIM58, RNF19A, LPAR1, SEPTIN10, TTC3, SPECC1L, NDUFS1, PPIL4, UBAP2, INPP5B, TBCD, EPB41, UBE3B, ZMPSTE24, TMEM128, ATG4C, DDX6, ATP5F1B, TBC1D19, SCAF8, NCKAP1, AK5, DMTF1, HMGCS1, NUP155, EFCAB13, PDE2A, CCDC66, FGD6, DCP2, HELZ, PPP4R1, PGAP1, ZNF561, DDHD1, KLHDC1, RSRC1, LPXN, ARID4B, TUT4, TMEM144, NFAT5, ABAT, SMARCAD1, BNIP3L, ATRX, PTPN4, PITRM1, FBXL17, SDCCAG8, SH3KBP1, PJA2, ASH1L, NCAN, ZNF608, AGFG1, CERT1, TRIM2, TRA2B, CCDC9, ATOSA, PXK, B3GLCT, SMARCB1, DMD, KIF16B, NEURL1, MTMR3, VRK2, PKN2, TDRD3, HSPA4, IFT81, MAPDA, RAPGEF2, TM9SF2, PRKAR1B, SHOC2, SRBD1, MED13, CBL, USP24, PABPC1, VWA3A, GAS7, SARNP, MAP3K4, NCKAP5, IFNAR1, IPO11, CEP85, ZRANB1, CADPS2, M6PR, RAB3D, AKAP6, DNM1L, CAMLG, NPAT, FNBP4, MCCC1, MVB12B, ACER2, ALAS1, NF1, NRIP1, FANCB, MGAT5, KMT2A, EEFSEC, ADGRB3, SYT1, ZDHHC15, SSH2, TANGO6, SLC33A1, ZSCAN26, DAGLB, HMG20A, CCZ1B, CREBBP, HIBCH, PRPF40A, HEATR5B, NAA16, PPP2R3C, DLG1, MFF, MSANTD3-TMEFF1, CRPPA, PHIP, ANKAR, ZFYVE9, NSMCE4A, NAPEPLD, ADAMTS19, SLC22A3, JAK2, YPEL2, CTTN, ST18, SUGT1, PIKFYVE, NHLRC2, ACBD6, NAGPA, SERPINE2, TFG, AMY2B, TMEM181, GKAP1, SLC44A1, AKAP9, EMSY, RAB6A, CYLD, SLC12A2, ZNF577, STRN3, YY1AP1, USP1, CCNY, SYNRG, PHF8, MARK4, SLC11A2, SLC45A4, BRWD1, CLNS1A, DNA2, CYFIP2, MIA2, PHTF2, RNF111, KAT6B, VPS37A, SIRT5, BCLAF3, ROCK1, ITFG2, ASCC3, STAM, DICER1, ARFGEF1, SRRM1, ZMYM1, MFSD8, AIG1, RGL3, ZMYND11, FAM228B, CCSER1, GRHPR, ZNF532, NAA25, TNRC6C, MLLT3, ELAVL2, TRPS1, ATG2B, PRKACB, ACER3, PPP6R2, CDH20, HIBADH, DOCK1, NRCAM, METTL25, PSMA7, ITFG1, TMEM132B, YME1L1, RAB7A, ICE1, PHF21A, CTBP1, TPCN1, ZMYM4, ZC3H14, SCAP, PIBF1, ITPKC, CNIH4, CUX1, SSR2, CDK13, MAGI2, KDM4C, MTO1, SLC35D4, USP53, MAP4K5, CWF19L2, BIRC6, NSMCE2, EFCAB6, UBXN7, RB1, TMEM62, ATP11C, METTL3, KIF6, DOCK4, SHKBP1, DEPDC5, STX17, NECTIN3, NBEA, KDM4B, UBAP2L, EOGT, FBXL4, RILPL1, SYNDIG1, CCSER2, NIPSNAP3A, NRXN3, ATP6V0A1, FOXP1, CPNE3, PSMD1, MAP3K9, AKAP7, PCM1, RNF220, GOLGA4, GSK3B, EXOC5, ANK1, RRAGD, DPY19L1, MCTP1, CAPZA1, ELF2, DENND4A, CCP110, OTUD4, UBE2R2, NAPB, SNRK, SMAD1, ITCH, LACTB2, ADD3, TATDN2, TMEM50A, AKAP13, PCDH11Y, NELL1, APBB2, PCLO, MARCHF6, DNAI4, PRKAA1, ZKSCAN1, CARMIL1, SLC30A7, PASK, PPA2, HDGFL3, MKLN1, PALM2AKAP2, ZBTB40, DHX34, CRKL, FAM120A, HECTD2, CDH18, STXBP5L, CTNNA2, KIF2A, GOLIM4, RICTOR, PREX2, PEX6, SLC25A16, PRDM2, FCHSD2, ANKRD13C, TANK, CADM1, RAPGEF5, PHF3, CAPN7, ST6GAL2, TMOD2, LAMA2, SHANK1, ACTR8, RNF149, USP6NL, FGGY, ARHGAP32, GRK3, MCU, TLCD4, UIMC1, SLF1, XPO7, POLB, TTLL7, CAMSAP1, GARNL3, AKAP11, GIGYF2, BACH1, ETNK1, NLK, RALGPS1, ATP6V1H, HMGCLL1, SCAF11, KDM7A, MOBP, NAA35, CRAMP1, PCNX2, ATG5, ZMYM2, NCBP3, GPATCH2L, SLC4A7, PRUNE1, SPPL3, PMS1, SYPL1, FCHO2, CABYR, RFTN1, RELL1, MRPS35, TRIP4, ATP2B4, CNOT2, CALD1, CDC42BPA, BRINP3, INPP4B, RSL1D1, USP37, NEDD4L, SLC25A32, ARHGAP35, DCAF17, SMAD2, TBC1D30, LAMP2, NEK1, RABEP1, CWC27, SMCHD1, ERCC6, SHPRH, RBM39, RDH11, TMTC3, ZNF766, EXOC6B, NPRL3, SLC25A26, URI1, RBM34, ACAP2, ERBIN, SYNC, DZIP3, RBBP7, MNAT1, DNAAF10, TMEM209, PARP8, TNFRSF1A, MAP2K5, AMD1, RHOT1, GNAQ, BAZ1B, BKGD, UGP2, THRB, PTBP3, TRHDE, PHF12, TEX2, SLIT1, RAPGEF6, CSF2RA, PTBP2, UBE4B, RPRD1A, NIPSNAP2, TLE4, ARHGAP21, FARP2, BBS9, DIABLO, ELP3, BMAL2, PDIA3, GOSR1, SIRAL2, PI4KA, ARL13B, CADPS, GRM8, UCHL5, NCOA6, TBCE, ARID4A, DOCK5, CFAP43, C8orf44-SGK3, NSD3, USP47, SHQ1, SCN8A, DENND2A, AGO4, GLIS3, NUP133, CFAP300, ZNF544, NCEH1, CNTD1, MTUS1, IFT46, TTC7B, PSPC1, PFKP, ZCCHC2, TP53BP1, CDC73, LYST, CACNA1E, CAMSAP2, ATXN10, CDH23, MARK3, TUBGCP5, SV2B, CLPX, PDCD4, SETDB2, PTGR1, PEX1, NUP42, SNRNP48, FMN1, KIF1B, ADPGK, MBD2, SORBS1, GTF2A1, NAP1L4, NLN, KANSL1L, TMOD3, HAT1, ANO2, DISC1, OPHN1, CHN1, FAM193A, CYRIB, NFASC, TNPO3, SMAP1, WDR33, DPYSL2, VPS13D, HDAC11, WASHC3, ARMH3, RNASEH2B, TXNRD3, DIP2B, DNM3, CPEB2, XRN2, USP32, RTN4IP1, RERE, MORN2, SRFBP1, MDGA2, DOP1A, DOP1B, DLGAP1, FOXK2, RAD51C, DNAAF9, NTRK2, CUL2, SLC37A3, RMND1, GAB1, MAGI3, CMPK1, ENGASE, SMARCA5, C8orf76, PINLYP, KDM1B, STXBP3, CCDC91, TXNL4B, PLD1, CDC42BPB, EYA1, TMCC1, LIFR, NDUFB2, MYO1E, VPS13A, CCNYL1, SPTLC2, USP28, OXNAD1, ERCC6L2, RNF19B, SMC3, QRICH2, NCOA2, TBCEL, IL1RAPL1, DYNC2LI1, PRUNE2, WWC3, CPQ, NPAS3, MIGA1, JAZF1, UBA2, EPB41L5, RANBP17, CEP128, SAP130, MFN2, ACADM, GDPD1, STXBP4, PPP1R36, RANBP2, BANP, DNAJC16, CLIP1, CCDC47, SOS2, REV1, MYO5A, FANCM, TBC1D1, STXBP5, KCNH7, PIGF, RPRD2, MYT1L, FAM227A, TIMMDC1, HPS5, PKD2, KANK1, SETD3, SUMF1, FGD4, LRP6, CPSF6, HACD1, CNTNAP4, PPP1R12A, ATP11B, UNC80, AK9, DENND5A, ADAM32, MED27, KCNN2, STAU1, ARPP21, TPST1, ARHGAP5, ANKRD12, PTPRK, H2AZ2, PPP2R2B, NARS2, ASCC2, CTNNA3, CRIM1, ATAD2, ATP9B, SKAP2, USP9Y, CEP85L, PEAK1, PEX5L, PLEKHM3, SCFD1, SMAD5, GGNBP2, CNTN5, EPB41L2, MBOAT2, FAM177A1, MTR, ATF6, SLC41A2, VPS13C, PPP2R3B, BRAP, VCAN, NAV2, HNRNPM, ARHGAP10, RNF138, KTN1, COG6, PLEKHM1, TTC28, RBL2, CEP89, RIC3, CDK8, ENPP2, ZFYVE16, CUL5, PTPRD, SEC24A, GABRB2, ILRUN, TMEM38B, PLEKHM2, TCFL5, PSME3IP1, KDM5A, GOLGB1, ZNF236, MFSD6, AP3B1, SASH1, CCDC171, PPP2R2A, CLASP1, APPL2, CREBL2, UCHL3, SEPTIN7, CSRNP2, GLIS2, ZNF823, ZGRF1, DNAJC6, TTC39C, HACE1, FBXW7, BBS7, SLC6A6, ME2, ZFAT, DHX9, ZEB1, RHOBTB3, GATAD2B, SFMBT2, NRG4, PALB2, RIPK1, SESTD1, UBR5, PHKG1, MITD1, TACC1, ELMO1, AASS, AFTPH, NMD3, N4BP2L2, DEK, NRDC, GPLD1, TTC1, RANGAP1, SIK3, C6orf136, AFG2A, RBM33, SRPK2, NR3C1, PHF7, TENT2, INPP5A, CCDC30, SCYL2, PPFIBP2, TULP4, PRDM5, KIF20B, PAK2, ATP9A, ICA1, UBQLN1, DMXL2, ILKAP, NUP205, ADARB1, GPR161, CHD2, KAT14, GON4L, ADAMTS17, RASAL1, TRIP11, UNC13C, ZNF827, TCF4, GABPB2, AAGAB, SYNE1, ADCY1, WDR1, ABLIM1, QDPR, DENND6A, TUBGCP4, MPPED1, TRIM35, TRIM9, RFC1, ARAP2, RUNX1T1, QSER1, DYNC2H1, CNOT6, CHM, PTGES3, HYCC1, PRCP, C2CD5, ERCC2, WSB1, LGMN, ZBTB35, PDHX, NDST3, ZNF610, CYP20A1, SPAST, ST3GAL6, RSBN1L, WHAMM, FPGT-TNNI3K, ARAP1, ZSWIM5, SDF4, DNAH7, FBXO9, PPP2CA, GOLGA5, EIF4G3, BUD23, COX5A, CLIP4, RAB11FIP1, TNPO1, RABGAP1L, CWC22, PHKB, TMEM138, HIF3A, MIER1, ICA1L, MAP7, RAB2A, UGGT2, PRELID2, TUBGCP3, CNPY3, NHSL1, DOCK7, GALNT13, ECE1, RSF1, TRIM33, ST3GAL3, NCAM2, HTT, ST3GAL5, DERL1, RNMT, SEPTIN11, RARS1, SLC39A6, NBEAL1, FCSK, ZNF680, FGFR1, HSPA9, HHIP, SLTM, UBP1, ZNF254, GDAP1L1, ATP13A3, UBN2, RNF144A, MAML2, ZFPM2, TGS1, IGF1R, NEBL, RPS6KA2, CCNT2, OGDH, TARS3, NUDC, ARID1A, FIP1L1, KLHL3, TP53BP2, ADAMTS6, NRXN1, PPP4R3A, SGPL1, STK40, EGLN1, DDX50, AGAP1, RSRC2, AARS1, MTMR12, NOL10, YES1, BEND7, CCT2, HPRT1, PPP1R13B, PALS2, SRCAP, RMC1, KLHL32, GPR107, UNC79, ARHGEF12, TNRC6B, SNX7, STRN, OTUD7B, ZNF451, STX12, HP1BP3, NUP54, PAK3, UBE2V2, BAZ2B, CCDC62, PCSK2, LRRC7, ZNF141, AKT2, ADAM22, PITPNA, FER, CRBN, ZDHHC21, RNF10, AFF1, DLAT, TM9SF3, CCDC40, OSBPL1A, SNTG1, PRDM4, GPR137C, REXO4, SPG21, GUCY1B1, BDP1, SEMA3C, RIMS1, RTN4, EPN2, SLMAP, ITGA1, VPS8, MRTFA, ABCC4, L3MBTL4, NUP153, GRK4, LRRFIP2, RPS6KC1, MYRIP, COL4A5, ANKRD17, PIP4K2A, NSD2, QTMAN, SAMHD1, ZNF425, UPF2, HECTD1, TMEM245, SPAG16, ACACA, CACNA2D1, RB1CC1, ATF7IP, UCK2, LUC7L2, GTF2I, DHDDS, CPEB3, DCLK1, CEP350, C1QTNF3, ZNF510, INTS6L, NOP14, DYM, FAM53A, SETX, BAZ1A, USP33, SULF2, SETD2, REPS2, HOMER1, ZNF44, ARFGAP3, EYA3, N4BP1, IBTK, CEP192, TAX1BP1, MTPAP, RBM23, PHLPP1, UBLCP1, ZNF277, NDUFAF6, PCNX1, SUCO, RBBP8, FEZ1, VAMP3, NFIB, PARP14, GRID1, KMT2E, SAV1, DCAF6, LRIG2, SUZ12, QKI, OPTN, FNDC3B, UBE2K, KLHL24, GLCCI1, ABCA10, CLEC16A, TMEM260, FAR2, CCAR1, DPP8, C10orf90, IFT25, CAP1, STX6, SLF2, USP34, UBXN2A, TIAM1, SMAP2, LDLRAD3, CDK17, DNAJA2, PPM1B, ANKIB1, ALS2, MTMR7, XPO4, NOX4, DCP1A, CAMKK2, DTNB, PACRGL, NTRK3, ZNF736, BEND6, TOP1, LCORL, ASXL3, MAPK8, ASAP1, RPRD1B, ETFA, SAMD4A, SGCE, FAM227B, RAPGEF4, ZC3H13, SNX13, MED12L, ITGB8, USP3, AGTPBP1, PARD3, CABCOCO1, PNN, ZFYVE26, MINDY3, PTDSS1, PPWD1, KCNH1, MSH3, LMTK2, GSE1, HERPUD2, CCDC126, LARP1B, DCLK2, KRABD5, SLC38A6, HUWE1, FNIP1, CHD7, VAV3, MSANTD3, MTM1, PIK3CB, CFAP210, SCLT1, ANO4, PREPL, ZFY, PRIMPOL, CEP43, FOXJ3, CDKL5, DIAPH2, KCNK2, STOX2, ARFGEF3, CHD9, MPHOSPH9, FASTKD1, CDK5RAP2, XPO1, APPBP2, SMC1A, ABCG2, CACHD1, DGKH, SLC39A8, LTBP1, GRIN2B, ARIH1, RPA1, SORCS3, LEPROTL1, GABRG3, TTL, SND1, DYNC2I1, IFNAR2-IL10RB, SLC22A23, PLPPR5, BRF1, ROBO1, BMPR2, NEK11, MBNL1, NEO1, PLS3, CREBRF, GPN3, CCDC158, PKN1, ZNF536, WDR49, HOOK3, TRDMT1, TMEM87A, SPECC1, SMG1, ANO5, ELMOD3, ITGA8, RPS6KB1, GNB1, GFM2, SH3GL3, FAM193B, KHDRBS3, IQGAP1, SH3D19, SLC38A1, ARHGEF26, ZMYND8, DNAJC5, ZNF445, COL21A1, GPBP1L1, PDE7B, DGKI, PRKCB, DNAJC3, RNF169, ACTR6, CCDC7, CDC27, MAP3K5, NUP98, GLB1, SLC17A5, SEC22A, INO80, SGMS1, SMARCC2, ALDH3A2, HABP4, OXSR1, TNFRSF21, SCCPDH, RBM6, ZSWIM6, DIS3L2, FUT8, HMBOX1, MPP1, ABCA3, PIGK, SLC4A10, SLC1A4, NPEPPS, ATF1, ABRAXAS2, KIAA0319L, ZNF133, REEP1, PLOD2, LARP4B, SATB2, NNT, SLC12A6, PAPOLA, PHC3, TMEM165, RASA1, PRRG1, APP, HBS1L, HACL1, MYH10, CEP72, C2orf42, OLFM3, DYNC1LI1, CHD1L, GRID2, SAFB2, UBE3A, PTPN12, PCMTD1, RGS22, SLAIN1, UBE2G1, LRBA, TSN, PAPOLG, CCDC90B, TTBK2, SLAIN2, PICALM, IDE, AMBRA1, SSBP2, ARMC8, COG2, TBC1D12, RARS2, ARCN1, CHD8, TRAPPC8, LCLAT1, SETDB1, SLC8A1, SRR, TASOR, ACIN1, PDIA4, APAF1, ZC3H6, POU2F1, RIMS2, ASPH, EPSTI1, AXL, CAMK2G, SLC30A9, ERCC4, ERI3, PRRC2B, KLHL21, ITGB3BP, TCEANC, SLC5A11, CTNNBL1, AEBP2, PALLD, KLHL8, OGA, CDC14B, PAIP2, CYP2J2, CLK1, VRK1, OSBPL3, STAMBPL1, LCMT1, PIEZO2, SH2B3, EPHA5, NAB1, PTPRA, SNX14, ZCWPW2, SPATA7, DYNC1H1, RUSC2, SPEN, FAF1, MIB1, WNK1, SNTB2, ARHGEF18, CBFB, TRPM6, PANK3, SCAPER, GULP1, RBFOX1, PUM2, STAU2, ANKRD42, TRAPPC6B, ORC5, WDR20, PIGN, RNF170, VPS13B, RALGAPA1, RNF4, SLC24A2, POLN, ARHGAP26, G3BP2, PRKAG2, TARBP1, IPO9, PUS7, ZFAND6, TM7SF3, ITPR2, APPL1, ZNF148, PCCB, UBE3C, HIPK3, DTNA, ATRNL1, PTPN13, VWA8, KATNAL1, WAPL, WDR44, EFR3B, GRAMD4, ASXL1, SMARCD1, TERF2, FAM114A2, BRINP2, TMEM232, OSBPL9, CUX2, SNX25, GOLPH3, CAPS2, DENND5B, PSD3, CLIP2, MYCBP2, CATSPERT, DMXL1, POLR3C, PIK3C2B, TUSC3, TBC1D5, ASH2L, FAM169A, SCAMP1, KCNH5, MPDZ, PARD3B, TIPARP, AKAP12, MEIS3, SWT1, DDX46, RAD23B, CCT3, KMT5B, EPS15, ULK2, DCUN1D4, XPNPEP3, SEC31A, OAT, BRINP1, HMGCL, TNIK, NAE1, LONP2, ZNF207, MTMR10, PWWP2A, DPY19L2, LRRC4C, CNTNAP5, LMBRD2, G3BP1, KCNH8, GAS2, BTBD8, DNAJC1, TIA1, NOL4, PUM1, RSU1, TBC1D20, MALT1, TMEM116, KIAA1328, GIN1, COL11A1, PSMD5, UBE3D, HERC1, FBXO11, VPS35L, VPS50, SOX13, TRMT11, PITPNB, SYNJ2, ARFGEF2, PSMB1, APOOL, NAXD, COQ8B, TANC1, CERS6, APC, RUFY2, TAF2, GLS, COPS2, TMEM41B, PRRC2C, GDI2, CDC14A, RYK, NHERF1, CSNK1G3, CDYL, ERC1, TTLL5, ATP5PD, ACTR3B, CYP2U1, ZBTB46, MOB1A, SNX9, PDE4B, PCNT, PIK3C3, PLPPR4, MLLT10, CENPS-CORT, FMN2, LMBRD1, AGGF1, CRB1, NFX1, ASPHD1, TUT7, BICRAL, ZNF346, ICE2, HAGH, ARMC2, NALCN, PLCL1, MACF1, EML5, CNTRL, CCT4, FBXO7, SLK, TENM3, FOCAD, PRKDC, FARSA, BRD10, KANSL1, STK39, SNX1, GCN1, COP1, ZHX3, CDYL2, TANC2, CEP95, CREG1, CEP112, HECW1, DPYSL5, PSME4, TLK1, ZNF569, CFAP97, UBR2, FAM216A, TJP1, ARHGAP44, ATP2C1, GAPVD1, APLF, PPP2R3A, FRYL, BRWD3, MARF1, KDM5D, DDX3Y, ARMCX5-GPRASP2, ALMS1, DROSHA, KMT2C, KATNAL2, UBE2Q2, ANKS1B, ATR, NIPAL3, ATXN2, DLG2, EXOC2, CLASP2, RASGEF1B, ECPAS
